Paper: PMC10273167
Source: Rummagene, which extracts columns of genes from supplementary tables. Genes are given as human symbols even where the study used another organism, and not in the table's order.

Column: BLOOD_BLD-2022-015418-mmc1.pdf-7-2_S100A11_LY96
Caption: Supplemental Figures and Tables 1-3
Genes (5): CXCL2, FOS, FOSB, JUNB, TLR8

Column: BLOOD_BLD-2022-015418-mmc1.pdf-7-S100a9_S100a12
Caption: Supplemental Figures and Tables 1-3
Genes (6): CCL3, CXCL2, JUNB, LY96, TLR8, ZFP36

Column: BLOOD_BLD-2022-015418-mmc1.pdf-7-Unnamed_4
Caption: Supplemental Figures and Tables 1-3
Genes (9): CCL3, CXCL8, FOS, JUN, JUNB, NFKBIA, NFKBIZ, TLR8, ZFP36
